Source: Rummagene, which extracts columns of genes from supplementary tables. Genes are given as human symbols even where the study used another organism, and not in the table's order.

Genes (15): CDH1, CDH2, DDR2, FOXC2, GAPDH, MMP10, MMP11, MMP14, MMP2, MMP3, MMP7, MMP8, MMP9, SNAI1, SNAI2
Column: 12885_2013_Article_4825.pdf-7-Genes

Paper: PMC4161915
